Paper: PMC6688801
Gene lists read by software from the paper's tables and supplementary files (Rummagene). Names were converted to human gene symbols, whatever the organism studied; row order is not kept.

Column: pone.0220934.s009.xlsx-S9_File-S9_File_Predicted_upstream_regulators_based_on_differentially_expressed_genes_in_F1_generation_using_IPA
Caption: overlap with the F0 and F1 list of DML linked to a gene annotation (**S9 File**)  Predicted upstream regulators based on differentially expressed genes in F1 generation using IPA.(XLSX)  Click here for additional data file
Genes (17): CNR1, EFNA1, EPAS1, ESR2, INS, MYCN, NCOA2, NFATC2, NR0B2, POR, PPARA, PPARD, PPARGC1A, RAF1, RORA, SASH1, TGFB1

Column: pone.0220934.s009.xlsx-S9_File_unfiltered-S9_File_Predicted_upstream_regulators_based_on_differentially_expressed_genes_in_F1_generation_using_IPA
Genes (344): A2M, ABCA1, ABHD5, ACACA, ACACB, ACER1, ACKR2, ACLY, ACOX1, ADIPOQ, AFAP1, AGPAT2, AHR, AKR1B1, AKT1, AKT2, ALDH1A1, ANGPT1, AOC3, AP2B1, APOA1, APOA2, APOA4, APOB, ASH2L, ATF4, ATF6, BARX2, BMAL1, BRD2, BRINP1, BSCL2, C5, CA1, CASK, CASP1, CCDC3, CCN2, CD36, CD40LG, CD44, CDC42, CDK9, CEBPA, CEBPB, CETP, CFB, CFD, CFI, CGAS, CHUK, CLDN7, CNOT7, CNR1, COP1, CREB3, CREBZF, CXCL12, CYB5R4, CYP19A1, CYP27A1, CYP51A1, CYP7A1, DBI, DGAT1, DGAT2, DISC1, DMPK, DNASE2, DOCK8, DOT1L, DYSF, E2F3, EBF1, EFNA1, EFNA3, EFNA4, EFNA5, EHD1, EHD3, EHHADH, EIF2AK3, EIF3A, EIF4B, EIF5B, ELOVL2, ELOVL5, ELP2, EPAS1, EPO, ERG, ERN1, ESR2, ESRRA, F2, FAAH, FBXO11, FDFT1, FGF1, FGF19, FGF2, FGF21, FGF7, FKBP4, FLT1, FMO3, FOLR1, FOXO1, FOXO3, FOXO4, FOXQ1, FUT7, FXN, GAL3ST1, GCG, GCK, GH1, GLI1, GNMT, GPD1, GPER1, GPR132, GRM7, HMGB1, HNF1A, HNF4A, HNRNPA1, HNRNPA2B1, HOXA4, HSD11B1, HSD17B13, HSD17B4, HSPA5, HTRA2, HTT, IDH1, IFNA2, IFNAR1, IFNG, IFNL1, IFNLR1, IGF1, IGF2, IGFBP2, IL10RA, IL13, IL17RC, IL1B, IL1RN, IL2RG, IL4, INS, INSIG1, INSIG2, INSR, IP6K2, IRF1, IRF3, IRF4, IRF5, IRF7, IRF9, IRS2, ISX, ITGA5, ITGA7, JUN, KAT2B, KDM5A, KDM5B, KLF15, KLF2, KRAS, LDLR, LEP, LEPR, LIPC, LIPE, LMF1, LONP1, LPL, MAP2K1, MAP4K4, MAVS, MAX, MBTPS1, MED1, MED6, MEDAG, MKNK1, MKNK2, MLST8, MLX, MLXIPL, MNT, MTOR, MTTP, MYBL2, MYC, MYCL, MYCN, MYD88, NBN, NCOA2, NCOA6, NCOR1, NFATC2, NFE2L2, NFKBIB, NKX2-3, NOL3, NOS2, NOTCH1, NPFF, NR0B2, NR1H2, NR1H4, NR1I2, NR1I3, NR3C1, NR3C2, NR4A1, NR5A2, NRIP1, OBP2B, OGA, ONECUT1, OSBP, OSBPL8, OSMR, PARP9, PCOLCE2, PDE5A, PDZK1, PEBP1, PGR, PIAS1, PIK3R2, PKD1, PLIN1, PLN, PML, PNPLA2, POLDIP3, POLG, POR, PPARA, PPARD, PPARG, PPARGC1A, PPARGC1B, PPP1R3G, PPP3CA, PRDX1, PRKCI, PRL, PSEN1, PSME3, PTEN, PTGER4, PTPA, RAF1, RB1, RELA, RETN, RGCC, RICTOR, RIGI, RIPK2, RNASEH2A, RNF139, RNF31, RNF8, RNGTT, RORA, RXRA, RXRB, S100A8, S100A9, SAMSN1, SASH1, SCAP, SCD, SCP2, SEC16B, SEL1L, SELENOS, SLC13A1, SLC25A10, SLC25A13, SLC2A4, SOCS1, SOX11, SPINK7, SPRY1, SREBF1, SREBF2, SRY, STAT1, STAT2, STAT3, STAT6, STK25, STK38L, STX4, STXBP4, SUMO2, SUMO3, SYVN1, TAL1, TBK1, TCF7L2, TGFB1, TGM2, THRAP3, THRB, THRSP, TICAM1, TLN1, TLR3, TLR4, TLR7, TNF, TP53, TRAP1, TREX1, TRIB1, TRIM13, TRIM24, TRIM5, TRIM50, TRIM67, UCP1, UGCG, USF1, VASP, VPS18, VPS33B, VPS36, WBP2, XBP1, ZBTB10, ZBTB20, ZDHHC2
